Paper: PMC7862307
Source: Rummagene, which extracts columns of genes from supplementary tables. Genes are given as human symbols even where the study used another organism, and not in the table's order.

Column: 41419_2021_3403_MOESM12_ESM.docx-0-Gene
Caption: were able to identify 2026 genes that were commonly upregulated (Fig. 1a, Supplementary Table **S1**)  Supplementary Table S1
Genes (10): AFP CLEC2L COL2A1 DLK1 MNX1 NTS PRAME SIX2 SLC7A10 TRIM71
